Source: Rummagene, which extracts columns of genes from supplementary tables. Genes are given as human symbols even where the study used another organism, and not in the table's order.

Genes (34): ENTPD5 FZD5 PRKCSH PSD3 GOLM1 PLCB4 DDAH1 SET CLCN3 SHROOM3 GGCT SLC7A1 NRP1 FNBP1L CANT1 RNF43 SPOCK1 ANK3 THRB ATP11B USP9X RNF213 OCLN SECISBP2 CREBBP SLC4A4 FAM117B REPS2 CENPN EML4 STK35 DNAH5 MED13L MBOAT2
Column: oncotarget-05-7748-s002.docx-0-Symbol
Caption: 52, and 56 genes were identified as targets of miR-23b, miR-27b, and miR-24-1, respectively (**Supplemental Tables 2-4**)

Genes (52): USP9X KMT2C SEC61A1 LBH DNAH5 GOLM1 EDEM3 ANK3 PSD3 ABCA1 RAPGEF2 TSPAN1 TP53 MYH10 RNF213 SLC7A11 PDE3B ARHGEF38 CLCN3 F2R FNBP1L THBS2 RNF144A OCLN ATP2B1 KPNB1 CLDN3 SPTLC2 MAL2 AAK1 DNASE2B GSPT1 HGSNAT LUZP2 MED13 SLC4A4 APOF FZD4 DDAH1 MTARC1 ABCC4 FN1 HSPD1 HIPK2 PIGM GALNT7 ARHGAP28 GABRB3 GLYATL1 THRB BEND4 ZBTB10
Column: oncotarget-05-7748-s002.docx-1-Symbol
Caption: 52, and 56 genes were identified as targets of miR-23b, miR-27b, and miR-24-1, respectively (**Supplemental Tables 2-4**)

Genes (56): CLCN3 AFF1 KDM2A ATP2B1 MED13 AAK1 UBA52 GRINA IGFBP5 EML4 HELZ CREBBP ANK3 SLC37A1 F2R TBC1D16 ATP11B GABRB3 PSD3 PMEPA1 RAPGEF2 LPCAT3 TCAF1 CTDSP2 NFIX MYO1D SECISBP2 DCAF7 HGSNAT FZD4 NDST1 AGPAT3 TRIM68 UNC13B RPL28 SLC7A1 USP9X REPS2 SPTLC2 PRSS8 PLCB4 ACACA GASK1B USP54 RNF144A ZMIZ1 NRP1 GDI1 PACS1 HYOU1 GOLGB1 SHROOM3 MLEC DIAPH1 MAML3 NCALD
Column: oncotarget-05-7748-s002.docx-2-Symbol
Caption: 52, and 56 genes were identified as targets of miR-23b, miR-27b, and miR-24-1, respectively (**Supplemental Tables 2-4**)

Paper: PMC4202158
